Paper: PMC11401475
Source: Rummagene, which extracts columns of genes from supplementary tables. Genes are given as human symbols even where the study used another organism, and not in the table's order.

Column: mmc4.xlsx-HepG2-NTCP-Unnamed_7
Genes (55): ACER3, AGBL4, ANO2, APOBEC3G, ARHGEF28, ATP8A1, BCAS1, BMPR1B, CCDC6, CCDC93, CD34, CSHL1, DYDC2, ELOVL6, ENTPD6, FCER2, FNDC4, GALNT13, HLCS, IAH1, KRABD3, LCK, LSAMP, MACROD2, MTR, NAALAD2, NBEA, NCKAP5, PASD1, PFKFB3, PGAP3, PGM1, PLCXD3, RERE, RPGRIP1, RWDD4, SAT1, SBK1, SEMA6B, SERAC1, SH3TC2, SLC35G1, SORCS3, SPHKAP, SPOP, STARD3NL, STAU1, THSD4, TP63, UQCR10, USP34, VPS13B, ZBTB10, ZFHX3, ZNF208

Column: mmc5.xlsx-CHB-Unnamed_8
Genes (39): ACSM2A, ATP11B, AXIN1, BCL2, BICRAL, BRD9, CCDC34, CCDC93, CNTN5, CSHL1, DOCK8, EEF1A1, ELN, FARSB, FNDC4, HBA2, HBB, ITGAX, KCNQ3, LMF1, MROH2A, MTOR, NPHP4, PDE2A, PDS5B, RPN1, RPRD2, RUFY4, SAMD12, SLC38A11, SLC39A11, SORCS3, SPATA17, TBC1D23, TRIM56, ULK2, ZFAND2A, ZNF692, ZNF782

Column: mmc5.xlsx-LC-Unnamed_8
Genes (101): AFAP1L1, ANKS1B, ARSG, ATG4B, BPTF, CACNG1, CDH12, CDH4, CDKAL1, CELF1, CLK2, CLSTN2, CMTM8, CNGB3, CNOT6, CNTN6, CNTNAP3B, CPNE4, CROCC, CSRNP2, CTNNA2, DENND1B, DGKB, DLG5, DNAAF9, DSCAM, EEF1A1, EPB41L1, ERICH5, ESRRG, ESYT3, ETHE1, EXOC6, EYS, FAM168A, FAM228B, FBXO28, FCN2, FKBP5, FN1, FRMD4B, GABRG2, GALNT7, GLRA2, GLRB, GPATCH3, HBA2, HBB, HIP1, HR, IFT80, KIAA1958, KIF17, LHX8, LPP, LRMDA, MACROD2, MAP7D2, MLLT1, MSI2, MTOR, NAALADL2, NDEL1, NETO2, NNMT, NR3C2, NTM, NVL, OSBPL8, OTOGL, PAIP1, PARP11, PLXNA4, PPM1F, PSD3, PTGFR, RASGEF1A, RNF212B, SCAMP2, SHLD1, SIAH1, SLAMF1, SLC22A15, SLC24A4, SLC25A26, SLC7A11, SNX14, SOX5, ST8SIA4, STAG2, TBC1D23, THOC1, TICAM1, TMEM54, TNIK, TPST1, TRAFD1, VPS13B, ZNF292, ZNF536, ZXDC

Column: mmc5.xlsx-HCC-Unnamed_8
Genes (26): ALOX15B, ANKRD36C, CCDC175, CROT, DHRS7B, ETS1, GTF3A, HBA2, KHDRBS2, KIF13A, KMT2B, LPCAT1, MAP4K4, MED8, MSI2, NCAM2, NPR3, PCLO, PRKAG2, RNF212B, SLC16A12, SLC6A19, SMYD3, SPATA31A5, TRIM56, ZNF10
